Paper: PMC13556967
Gene lists read by software from the paper's tables and supplementary files (Rummagene). Names were converted to human gene symbols, whatever the organism studied; row order is not kept.

Column: v1.xml-Table_1-TNFαvia_NF-κB
Genes (20): ZBTB10, DUSP1, IER3, CXCL3, CXCL2, MAFF, GEM, JUN, BMP2, JUNB, EGR1, NR4A1, FOS, NFKBIA, RCAN1, PPP1R15A, CXCL1, ATF3, ZFP36, TNFAIP3

Column: v1.xml-Table_1-Hypoxia
Genes (20): PCK1, JUN, SDC4, TGFB3, PPP1R15A, ATF3, PLIN2, NOCT, PNRC1, MAFF, GCNT2, TNFAIP3, KLF6, JMJD6, CCN1, ZFP36, DUSP1, FOS, TIPARP, IER3

Column: v1.xml-Table_1-p53pathway
Genes (20): SAT1, IER5, RNF19B, TOB1, HBEGF, ATF3, BTG1, MDM2, IER3, GADD45A, MXD1, JUN, BMP2, ZFP36L1, BTG2, FOS, TRAF4, PPP1R15A, SERTAD3, EPHA2

Column: v1.xml-Table_1-Apoptosis
Genes (20): EREG, SAT1, SMAD7, GADD45B, SLC20A1, DDIT3, BMP2, EMP1, IRF1, MCL1, BTG2, EGR3, ISG20, ATF3, BIRC3, JUN, GADD45A, IER3, RHOB, SQSTM1

Column: v1.xml-Table_1-Inflammatory_response
Genes (20): CDKN1A, ICAM1, ITGB8, CCL20, ADM, LDLR, MXD1, BTG2, SLC11A2, CCL2, GCH1, ITGA5, EREG, HBEGF, CD55, NAMPT, IRF1, NFKBIA, SGMS2, KLF6

Column: v1.xml-Table_1-IL6-JAK-STAT3_signalling
Genes (20): BHLHE40, PLIN2, RORA, MYO1E, GADD45B, GABARAPL1, NDRG1, PNP, RHOB, SPRY4, AGER, KLF6, NFKBIZ, ARL4A, MXD1, MAFF, EMP1, IRF6, MAP3K8, BMP2

Column: v1.xml-Table_2-ID; v1.xml-Table_2-Name
Genes (10): ST3GAL3, TRPV1, LYZ, MAFF, TSC22D2, DUSP1, JUN, CXCL2, FOS, TNFAIP3

Column: KVIR_A_2725391_SM8758.docx-0-Gene
Genes (11): ST3GAL3, LYZ, YWHAZ, JUN, TRPV1, DUSP1, TSC22D2, FOS, TNFAIP3, RPLP0, CXCL2

Column: KVIR_A_2725391_SM8758.docx-1-neg_vs_8h-sub
Genes (30): SLC20A1, TRIB1, BMP2, MAFF, TNFAIP3, KLF6, EPHA2, DUSP1, BHLHE40, SLC5A3, EHD4, TM4SF1, GPRC5A, SLC38A2, GEM, ANKRD1, NFKBIA, SLC2A1, CCN1, SLC25A25, SLC2A3, LDLR, JUN, JUNB, EGR1, FOS, IER3, AREG, PPP1R15A, DKK1

Column: KVIR_A_2725391_SM8758.docx-1-neg_vs_8h-let
Genes (27): HSPA1B, DNAJB1, MT-ND5, HSPA1A, ATF3, TRIB1, FOS, NFKBIA, ZBTB10, TNFAIP3, JUN, JUNB, DUSP1, MAFF, SLC38A2, RCAN1, GEM, MT-ND6, BMP2, EGR1, IER5, CCN1, CXCL2, FOSB, TSC22D2, PPP1R15A, MT-CO1

Column: KVIR_A_2725391_SM8758.docx-1-neg_vs_2h-sub
Genes (28): CCL2, NR4A1, EGR3, RAB27B, CXCL2, CXCL3, KLK11, CCL20, JUN, ATF3, ANKRD1, EGR2, REG4, GDF15, EGR1, NFKBID, RCAN1, TACSTD2, PTGS2, ABLIM3, NR4A3, VSIG2, CAPN9, FOSB, IER3, CCDC9B, FOS, CCN1

Column: KVIR_A_2725391_SM8758.docx-1-neg_vs_2h-let
Genes (30): EGR2, ATF3, ELF3, BMP2, CXCL2, DUSP1, CXCL1, PPP1R15A, TSC22D2, JUN, CCL20, IER3, MAFF, JUNB, EGR1, RCAN1, TNFAIP3, NFKBIA, ZBTB10, NFKB2, GEM, SLC25A25, BNIP5, ZFP36, NFKBID, SLC38A2, NR4A1, FOSB, FOS, CXCL3

Column: KVIR_A_2725391_SM8758.docx-2-8h-sub_vs_8h-let
Genes (22): FLNA, AKR1C1, SLC2A3, FOS, CBX5, MICAL2, HSPA1B, JUN, PRSS22, SLC2A1, ITGA2, FOSB, EIF4EBP2, HSPA1A, LAMC2, SPTBN1, CXCL2, RPS23, HKDC1, GPRC5A, ANKRD1, FLNC

Column: KVIR_A_2725391_SM8758.docx-2-2h-sub_vs_8h-sub
Genes (29): SLC38A2, ZBTB7A, EPHA2, SLCO4A1, HK2, GEM, SLC2A1, TM4SF1, FLNC, TXNRD1, TNFRSF10B, PFKFB3, SLC2A3, TNFRSF12A, SLC20A1, HKDC1, BMP2, MRPS6, SLC5A3, EPOP, KLF6, MAFF, PPP1R15A, JUNB, TRIB1, EHD4, TINAGL1, ERRFI1, GPRC5A

Column: KVIR_A_2725391_SM8758.docx-2-2h-sub_vs_2h-let
Genes (30): FOS, JUNB, RCAN1, CXCL3, PPP1R15A, ELF3, HSPA1A, NFKBID, GEM, IFRD1, JUN, CXCL2, SLC25A25, PPP1R10, SLC38A2, BMP2, TSC22D2, ATF3, NFKB2, BNIP5, NFKBIA, MAFF, DUSP1, CXCL1, ZBTB10, NR4A1, CSRNP1, JUND, TNFAIP3, ZFP36

Column: KVIR_A_2725391_SM8758.docx-2-2h-let_vs_8h-let
Genes (21): MT-ND3, DKK1, TRIB1, MT-ND4L, IER5, CCN1, CITED2, EDN1, PPDPF, RPL36, PPP1R15A, RGS2, TM4SF1, FTH1, ERRFI1, RPL13A, MT-ND6, H3-3B, KLF4, CBX5, RPS23
